Paper: PMC2535776
Gene lists read by software from the paper's tables and supplementary files (Rummagene). Names were converted to human gene symbols, whatever the organism studied; row order is not kept.

Column: 1746-6148-4-29-S7.doc-0-Gene
Caption: Carlsbad, CA, USA. Assays for the genes included in this study (See additional file **7**)  Additional file 7Gene transcripts included in the rcPCR analyses  Click here for file
Genes (6): TFRC, GATA4, FMO1, HSD17B2, NAA30, HSD17B13
